Source: Rummagene, which extracts columns of genes from supplementary tables. Genes are given as human symbols even where the study used another organism, and not in the table's order.

Genes (10): AKT1, BRCA1, CTNNB1, FAT1, FLCN, KMT2C, MYC, PALB2, RAD50, TERT
Column: 12967_2021_2722_MOESM2_ESM.xlsx-Sheet1-Table_S2_Genes_included_in_Tumor_Panel
Caption: mentioned. Nucleic acids were quantified and qualified before library construction using Qubit and Agilent **2**  Additional file 2: Table S2. Genes included in Tumor Panel

Genes (10): ALK, BRCA2, DDR2, FAT4, FLT3, KMT2D, NF1, PDGFRA, RAF1, TP53
Column: 12967_2021_2722_MOESM2_ESM.xlsx-Sheet1-Unnamed_1
Caption: mentioned. Nucleic acids were quantified and qualified before library construction using Qubit and Agilent **2**  Additional file 2: Table S2. Genes included in Tumor Panel

Genes (10): APC, CCND1, DNMT3A, FBXW7, GNA11, KRAS, NF2, PDGFRB, RB1, TSC1
Column: 12967_2021_2722_MOESM2_ESM.xlsx-Sheet1-Unnamed_2
Caption: mentioned. Nucleic acids were quantified and qualified before library construction using Qubit and Agilent **2**  Additional file 2: Table S2. Genes included in Tumor Panel

Genes (10): AR, CDH1, DOT1L, FGF3, GNAQ, MAP2K1, NFE2L2, PIK3CA, RET, TSC2
Column: 12967_2021_2722_MOESM2_ESM.xlsx-Sheet1-Unnamed_3
Caption: mentioned. Nucleic acids were quantified and qualified before library construction using Qubit and Agilent **2**  Additional file 2: Table S2. Genes included in Tumor Panel

Genes (10): ARAF, CDK4, EGFR, FGF4, IDH1, MAP2K2, NRAS, PIK3R1, SMAD4, VEGFA
Column: 12967_2021_2722_MOESM2_ESM.xlsx-Sheet1-Unnamed_4
Caption: mentioned. Nucleic acids were quantified and qualified before library construction using Qubit and Agilent **2**  Additional file 2: Table S2. Genes included in Tumor Panel

Genes (10): ARID1A, CDKN2A, ERBB2, FGFR1, IDH2, MDM2, NTRK1, PTCH1, SMARCA4, ZFHX3
Column: 12967_2021_2722_MOESM2_ESM.xlsx-Sheet1-Unnamed_5
Caption: mentioned. Nucleic acids were quantified and qualified before library construction using Qubit and Agilent **2**  Additional file 2: Table S2. Genes included in Tumor Panel

Genes (9): ATM, CREBBP, ESR1, FGFR2, JAK2, MET, NTRK2, PTEN, SMO
Column: 12967_2021_2722_MOESM2_ESM.xlsx-Sheet1-Unnamed_6
Caption: mentioned. Nucleic acids were quantified and qualified before library construction using Qubit and Agilent **2**  Additional file 2: Table S2. Genes included in Tumor Panel

Genes (9): BRAF, CTCF, EZH2, FGFR3, KIT, MTOR, NTRK3, RAC1, STK11
Column: 12967_2021_2722_MOESM2_ESM.xlsx-Sheet1-Unnamed_7
Caption: mentioned. Nucleic acids were quantified and qualified before library construction using Qubit and Agilent **2**  Additional file 2: Table S2. Genes included in Tumor Panel

Genes (5): FBXW7, PIK3CA, PIK3R1, PTEN, TP53
Column: 12967_2021_2722_MOESM3_ESM.xlsx-Sheet1-Unnamed_3
Caption: [25]: 2 were missense mutations and 5 were multi-hit mutations (more than one type). TP5**3**  Additional file 3: Table S3. Pathogenic/Likely pathogenic mutations* in detected cases

Paper: PMC7860194
